Source: Rummagene, which extracts columns of genes from supplementary tables. Genes are given as human symbols even where the study used another organism, and not in the table's order.

Genes (9): NUDT4 SMUG1 CFAP54 MYRFL ARHGAP9 IRAK3 CYTH4 BIN2 KRT77
Column: 12864_2023_9475_MOESM4_ESM.docx-6-GeneB
Caption: the list of genes in each associated region for each trait in Additional file **4**  Supplementary Material 4

Genes (796): RFX4 GNS NEMP1 CNOT2 POLR3B IDS N4BP2L2 ERAS KANSL2 SLC5A8 TCEAL1 ZCRB1 SMUG1 ZC3H12B AVPR2 ANKRD33 HTR6 NBDY KRT73 PLP1 AMDHD1 DGAT2L6 CDK2 FOXO4 NCKAP1L EMC1 ZNF185 AWAT1 COL4A5 STAB2 KRT2 L1CAM TMLHE SLC25A3 GLS2 HOXC5 NSDHL NEXMIF HMGN5 PRAF2 TESPA1 ARHGEF25 ZNF385A SLC35E3 MAGT1 PLS3 CCDC120 SHMT2 GPR34 SLC4A8 SLC38A2 IGBP1 TMCC3 SUV39H1 ITGB7 CDK17 SLC38A5 LETMD1 KDM5C RP2 LLPH PLXNA3 PLXNB3 MAOB LYZ NPFF CSRNP2 SMC1A ATP2B3 IL2RB LARGE1 RACGAP1 SLC9A7 HCFC2 RXYLT1 CD63 KRT75 HMGA2 PA2G4 RIC8B ESX1 AFF2 ACSL4 KRT18 BCDIN3D DYRK2 RARG MSRB3 SLC48A1 NONO MRTO4 PPM1H CCNB3 FAM133A SMARCC2 MYL6B DDX23 CACNB3 TMT1B NCKAP5L BPNT2 HOXC13 GUCY2F TBX22 CHIC1 IGF1 GPD1 PIN4 INHBE MYBPC1 TROAP AVPR1A ORMDL2 IDH3G CS GJB1 ASIC2 SNRPF EFHC2 RPGR AMIGO2 BGN KRT6A DCX PAX7 CDX4 ACVRL1 LRIG3 PPP1R1A PAGE4 NDP SLC7A3 MYH9 TMEM68 KIF5A WIF1 RTL5 MON2 MMP19 TAFAZZIN HOXC6 POF1B HP1BP3 KRT72 KCND1 KRT81 DTX3 UBQLN2 LAGE3 SERTM2 TBC1D25 KMT2D STAT2 SCN8A TAFA2 RBFOX2 HEPH SPRY3 CSF2RB FAM186B POU6F1 CALCOCO1 SCYL2 GATA1 TEX11 DIP2B ARL1 TST CBX5 KRT7 DIAPH2 PARPBP HTR2C SLC39A5 TMEM187 ARF3 POU3F4 NAB2 TENT5D AVIL ESYT1 MYL6 EDA IRAK3 ARID2 SLC41A2 KRT78 GRIPAP1 IL1RAPL2 SPIN4 USP44 DRAM1 GABRQ WNK3 CMC4 TMBIM4 CCDC22 LAS1L SSR4 CAPZB NUDT4 C1QTNF7 CCDC38 MAOA CACNA1F SMAGP CHM APEX2 TAF9B KCNH3 YEATS4 HDX VEZT RPS6KA3 WASHC3 KRT82 MPC1L OS9 STAT6 PLP2 FLNA BLOC1S1 BTG1 ARHGAP9 JADE3 SMIM41 SYP SMARCD1 HOXC9 OR6C68 TMPO BEST3 ELK3 AKAP4 RAB5B SRGAP1 FUNDC2 APOF OR8S1 OR10P1 NEDD1 CIMIP4 ATG101 NHSL2 COPZ1 COX7B TXN2 EMD IQSEC2 ZBTB39 PPHLN1 ESPL1 DDOST ERCC6L IRAK1 CHCHD7 AMHR2 SLC11A2 PFKFB1 RDH16 ASB8 SLC38A4 SYN1 HAUS7 AQP2 P2RY10 IFNG RAPGEF3 NR2C1 MARS1 CFAP54 SUOX COQ10A DGKA RTL9 MCM5 LCORL TUBA1B ANKRD52 IL26 NR4A1 KRT80 OTC LRRC10 CCDC91 CXCR3 GPR174 TMEM106C BCAP31 CETN2 ITGB1BP2 KRT84 MSN SLC25A53 PDZD11 NXT2 COL4A6 DLG3 SLC38A1 FRY SP1 P2RY4 RAB39B FIGNL2 METTL1 LARP4 ZC3H10 TSR2 NAA10 ZNF674 UPRT ZNF711 ZNF157 TMPRSS12 EFNB1 MAGEE2 CAPN6 RRAGB USP15 CYBB PRICKLE1 IPO8 CPSF6 FOXP3 GLOD5 ANO6 RAB21 ITGA7 YIPF6 RNF41 ADAMTS20 ABTB3 SP7 DHH PPP1R2C SSPN CLCN5 DUSP21 ENDOU VSIG4 SYTL5 SCAF11 SPATS2 SPRYD3 NCF4 B4GALNT1 VDR WDR45 GAS2L3 SPACA5 KIF17 SPIC CERS5 FAM120C NTN4 PBDC1 USP9X UTP20 APOOL RPS20 KCNMB4 CTDSP2 NUDT10 COX14 KICS2 GRIP1 PIM2 HCFC1 TUBA1A HNRNPA1 CYSLTR1 STAC3 GSPT2 IFT27 HSD17B6 KRT5 SARNP MYO1A TDG RIBC1 TRPC5OS KDM6A APAF1 MRPL42 KRT86 R3HDM2 ITGA5 MGAT5 SLC10A3 FAM199X KRT79 XPOT FAIM2 PIP4K2C ATP7A PNCK ARHGAP4 CDK16 RCC2 ATRX NABP2 HOXC11 MYO5B KRT1 NXPH4 RND1 CHST7 IL22 SOCS2 TMEM263 BLTP3B IRAK4 MUCL1 MYRFL NUDT11 DDX3X KIF21A ANO4 COL2A1 XKR4 AAAS FKBP11 ALAS2 KCNE5 F8 CEP290 TAC3 TGS1 HOXC4 WASHC4 IGFBP6 CYTH4 FGD6 ZMYM3 SPMIP11 BAZ2A ACKR5 IKBKG AAK1 HELB IFFO2 DDIT3 VBP1 TXNRD1 SERPINA7 TAMALIN RAB9B SRPX DCTN2 C1QTNF6 CCNQ PFKM AMER1 MAP3K12 EBP FAM110B PLXNC1 TMT1A MID2 TSPYL2 PLAG1 MBD6 DIPK2B TSPAN7 EDA2R PHF8 YAF2 RHEBL1 SPIN2A BCOR IRS4 FUNDC1 DBX2 RGN VWA5B1 NYX RAP1B ECE1 G6PD LRCH2 CSAD TIMM17B ATF1 MED21 LALBA SLC6A8 LHFPL1 FOXR2 HUWE1 OR6C2 TMBIM6 SYN3 RPS4X TKTL1 SNX12 SRPK3 BIN2 CCDC184 WNT10B SH2D5 KRT6B AMOT PDS5B CNTN1 PRICKLE3 APPL2 EIF3D TRPC5 TMTC1 TFE3 ALDH1L2 SPRYD4 SLC16A7 RENBP CUEDC1 CEP83 CYP27B1 GPR82 CCT2 UBA1 GLI1 GPR84 SLC16A2 GXYLT1 CHPT1 CELA1 RPAP3 CASK HMOX1 MLIP USP27X GABRA3 LRRC1 HOXC8 PRPF40B SOAT2 FGF16 HOXC12 SSTR3 RBM3 ABCB7 KLHDC7A GALNT6 KRT8 OTUD5 LRP1 NOX4 VAMP7 MPST CLIC2 WDR13 ABCD1 LRRK2 KRT83 GAB3 PDZD4 UBE2N PTHLH PRR13 OR6C3 PLEKHG7 ATF7 ACTR6 IL2RG PTGES3 GDPD2 AMMECR1 PCED1B KRT85 LANCL3 NFYB NLGN3 MECP2 OPN1LW FAM186A GPR173 CPNE8 LIMA1 TIMELESS NUP107 ZC4H2 HSD17B10 PRKAG1 KLF8 PUS7L PFDN5 RPS6KA6 PDZRN4 CPM HDAC7 PJA1 ADCY6 AMN1 PAH CITED1 DUSP9 KRT74 SYCP3 SLC35A2 C1QL4 ARHGEF9 MTCP1 BRCA2 GNPTAB MAGED2 LEMD3 LTA4H CAND1 PPP1R3F GNL3L OR6C76 RBMS2 UBL4A PRPH DNAJC14 HOXC10 FOXRED2 MDM2 KRT4 OR10A7 HAL EIF4G3 WAS APOL3 RPS26 MIP IKBIP SHROOM4 UBR4 SLC2A13 OPHN1 PHKA1 MAGIX PMEL RLIM GTSF1 ABCD2 RDH5 SPIN2B KRT77 HDAC6 AQP5 TMEM164 HDAC8 NALF2 DNAJC22 TNS2 NRK RAB3IP MARCHF9 DACH2 NT5DC3 TOM1 MED12 NUP37 CHST11 SAXO6 SLC61A1 CDK4 PTPRR MAGEH1 CRY1 AGAP2 PMCH ASIC1 MTERF2 PGK1 ETFBKMT CDA PAN2 SLC17A8 TMCO4 IKZF4 FGD1 H1-7 TARBP2 ATG4A ARR3 FRS2 ACVR1B MUL1 TEX28 CHRDL1 SSX5 TFCP2 GPKOW PQBP1 MED14 OGT ZDHHC15 AWAT2 IL23A ATP6AP1 EIF4B CRADD LMBR1L PRIM1 VSIG1 NDUFB11 PDE1B LYN RAC2 CNPY2 DKC1 DGKK METAP2 SH3BGRL RASSF3 TMEM117 ZNF641 PCBP2 RBM10 TSFM PINK1 CACNG2 SDR9C7 CCNT1 GDF11 CYLC1 KRT3 WNT1 NFE2 NEUROD4 PABPC5 COXFA4L2 PTPRD FAM43B MCRS1 DDN PYM1 INHBC EEF1AKMT3 MORF4L2 HIGD1C USP11 PWWP3B ISX FAM50A NR1H4 FMNL3 FTSJ1 ZNF740 OR10AD1 HSP90B1 TSPAN31 GDF10 BMP15 NELL2 MPP1 PDK3 TWF1 TBC1D30 FBXO7 MTMR8 ATP23 GLT8D2 TUBA1C ATP5MC2 KIF4A RPL10 DENND5B TBK1 OR6C75 PAK3 STARD8 DAZAP2 GDF2 MYG1 MOS TIMP3 ASB12 PKD2 FAM3A NDUFA12 PTPRB DRC2 GDI1 PSMD10 PCSK1N ERBB3 LPAR4 PORCN BRWD3 ACSS3 SENP1 FAM184B DNASE1L1 DYNLT3 NACA NOPCHAP1 ARAF ATP5F1B HMGXB4 BRCC3 ZNF41 IL13RA2
Column: 12864_2023_9475_MOESM1_ESM.txt--gene_name; 12864_2023_9475_MOESM1_ESM.txt--GENE
Caption: summary statistics for all tested SNP and each trait is available in Additional file **1**  Supplementary Material 1

Genes (11): IRAK3 SMUG1 CYTH4 KRT77 RLIM NUDT4 CFAP54 ARHGAP9 BIN2 MYRFL SH2D5
Column: 12864_2023_Article_9475.pdf-9-GeneD

Genes (12): MSRB3 PTPRR CAND1 BEST3 GRIP1 TMBIM4 CPNE8 HMGA2 IRAK3 HELB PTPRB DYRK2
Column: 12864_2023_9475_MOESM2_ESM.txt--gene_name
Caption: and targeted seven bull fertility and production traits measured in a multi-breed population of 6,4**2**  Supplementary Material 2

Paper: PMC10308662
